Paper: PMC7317001
Source: Rummagene, which extracts columns of genes from supplementary tables. Genes are given as human symbols even where the study used another organism, and not in the table's order.

Column: fonc-10-01159.nxml--Gene
Caption: genes could be found on chromosome 3, and the specific information is shown in **Table 4**  Chromosome information of key genesTP53CDKN2ADROSHARAI14PPFIA1RSRC1MLF1SMC4PRKCISKILECT2DVL3AP2M1TRA2BAHSGCCDC50TNK2DLG1LRCH3
Genes (12): MLF1, CDKN2A, AHSG, SKIL, AP2M1, TNK2, DLG1, ECT2, PRKCI, DROSHA, TP53, PPFIA1

Column: fonc-10-01159.nxml--Gene_name
Genes (19): TNK2, PPFIA1, CCDC50, SMC4, CDKN2A, LRCH3, DVL3, PRKCI, DROSHA, MLF1, DLG1, SKIL, ECT2, TP53, TRA2B, AHSG, RAI14, RSRC1, AP2M1
